Paper: PMC12186425 (part 1 of 2)
Gene lists read by software from the paper's tables and supplementary files (Rummagene). Names were converted to human gene symbols, whatever the organism studied; row order is not kept.

Column: 13045_2025_1716_MOESM17_ESM.xlsx-DEGs-Unnamed_0
Genes (301): MALL, TMEM45B, LY6E, DCDC2, GTSE1, TRIM31, GCC2, NDC80, DEFB1, RPS4Y1, CITED2, CD109, RASGRP3, CDH17, IFI6, CXCL2, CST11, EMP1, MEIS2, HOPX, PKM, KDELR3, CAPS, IER3, SDR16C5, TNS4, KRT13, TRPM2, CA4, FGF19, REG4, JUN, SPC25, CXCL1, C5orf46, MYBL2, CD24, A4GNT, ITPKC, IFITM3, IL32, AKR1C2, TPX2, NR4A2, TTYH1, CREB3L4, TFF3, BPIFB1, KRT17, HES2, APOC1, NKX6-2, CALD1, RBP1, MMP1, KRT71, PHGR1, CCDC190, TNFAIP3, ONECUT2, N4BP2L2, CAPNS2, GOLM1, SLC67A1, IFITM1, CIRBP, CDC20, KRT19, FYB1, TMEM163, PCSK1N, IL1RN, SLC16A9, PPP1R1B, RHOB, ERBB3, ASPM, HMMR, ANXA8, KRT6A, DEPDC1, CREB3L1, VIM, PHLDA1, FAM3D, UBE2C, KRT4, XAF1, TOP2A, PLAUR, HLA-DQA2, EPSTI1, LTF, ADM, SNAI2, AURKB, KRT14, LAMC2, CDKN1C, NMU, IFIT1, CXCL3, ICAM1, SOD3, MELK, TRIM7, ONECUT3, SPDEF, NFKBIA, AKR1B10, GPNMB, CD59, LGALS1, LYPD6B, CLDN2, KIF23, CCNB2, IGFBP2, CCL20, GP2, SPINK4, NUDT4, ADIRF, PBK, ANXA10, VILL, SGO1, CSTA, TP63, CDK1, MT1E, FN1, ELAPOR1, MX1, GSTA2, S100A1, DLGAP5, CD151, VPS13A, FBLN1, PRSS22, SOD2, ESCO2, MT1G, SERPINB2, CES2, ARHGAP11A, NICOL1, HBEGF, C1S, EFHD2, ZG16B, CFL1, MUC6, ANLN, LY6D, TAC1, DUSP5, RRM2, FKBP11, CTSE, CA9, CENPE, AHNAK2, DDIT3, SPINK5, CAV1, NCAPG, MT1X, CXCL6, ARHGAP23, ANKRD37, MUC5B, DSG3, CDH2, HMGCS2, NPDC1, PLAT, REG1A, TMEM40, MT1F, IFI44L, ITIH5, ATP1B3, G0S2, CSF2, ITGA2, OLFM4, TGFB1I1, NUCB2, SYT8, KIF4A, CLCF1, AHNAK, BIRC5, KLK1, SOX15, S100A16, MAD2L1, PNISR, DNAJB4, ITGB1, NEK2, MAL2, TXN, SNX10, GALNT5, TFF2, FLRT2, POLR3G, TFF1, ALDOA, S100P, XBP1, CCN2, HSPB8, ZKSCAN1, MMP7, KRT5, CENPA, LMNB1, MT2A, VCAN, MOGAT1, LGALS3BP, CMTM3, SULT1C2, PI3, CDCA3, SFRP5, PGC, NR4A1, CDKN3, UHRF1, RASD1, ONECUT1, SOX7, KIF11, OAS1, CEP55, ARL14, KNL1, CRABP2, TROAP, MND1, SERPINB5, CRYAB, CAPN8, KIFC1, CALM2, AREG, NCAM1, FGFBP1, PCLAF, PLK1, S100A2, FCGBP, SPRR3, QSOX1, CXCL8, IGFBP7, NUF2, SGMS2, CEACAM6, COL7A1, TSPAN8, DSC3, BST2, KRT15, AQP12A, CATSPERE, ASF1B, SLC3A1, SH3BGRL3, AQP5, FOXM1, EIF4A2, BICC1, ACSL5, ATP2A3, SQLE, MKI67, CCNA2, PIGR, TM4SF1, MUC5AC, SERPINB1, ID1, CENPK, DUSP2, GSTA1, SCGB3A1, GYPC, TXNIP, MSMB, IL33, RAD51AP1, FABP5, ANO1, ST13, CENPF

Column: 13045_2025_1716_MOESM17_ESM.xlsx-DEGs-gene
Genes (369): FOLR1, CXCL6, TTYH1, TAC1, MUC5AC, SLC67A1, PRSS22, C1S, IGFBP6, SOX15, HLA-A, SERPINB2, CCDC190, CREB3L4, TRIM7, HBEGF, CALM2, CA4, TROAP, SCTR, XBP1, FCGBP, APOC1, RPS10, HSPB8, IFI6, CSF2, CD81, ARHGAP23, CD24, KRT23, CDC20, KRT6A, ONECUT2, EIF4A2, NDC80, FOXM1, GCC2, TFF2, SPDEF, GTSE1, PLAT, HOPX, IGFBP7, CENPK, LAMC2, DCDC2, JUN, KRT14, ALDOA, SPINK5, CXCL1, CLDN2, C3, SPC25, AKR1C1, KIF23, NKX6-2, REG1A, ZKSCAN1, GABRP, EFHD2, CAPN8, CEP55, VCAN, HES2, GOLM1, PLK1, TGFB1I1, VILL, DDIT3, TNS4, IFITM1, CTSE, LGALS1, EDN1, NICOL1, ITIH5, DUSP2, NR4A2, IL33, TMEM176B, AQP1, PSMB9, TXNIP, ITPKC, TMEM40, LGALS3BP, S100A1, FN1, HMMR, OAS1, ADIRF, CCNA2, SERPING1, PNISR, PLSCR1, CENPA, TNFSF10, CES2, CENPE, TFF3, IFI44L, MOGAT1, KRT13, TPM1, MND1, KIF4A, MELK, ANO1, PHGR1, TM4SF1, ITIH2, S100A16, CRP, CD59, BTG1, A4GNT, CITED2, KNL1, ITGA2, GADD45G, IFI27, CLCF1, MUC6, DCN, UBE2C, PGC, VPS13A, KIFC1, CEACAM6, TP63, HMGCS2, NEK2, NOP53, CDKN1C, DEPP1, RAD51AP1, REG4, ASF1B, FGG, TFF1, HNMT, N4BP2L2, KRT17, SCGB3A1, KLK1, COL7A1, PI3, CAV1, SERPINB1, CRABP2, EREG, TM4SF4, LYPD6B, MT2A, CD151, BICC1, DEFB1, AKR1C2, ONECUT1, CFL1, LMNB1, NR2F2, MT1E, NUCB2, S100A2, ZFP36L1, DSG3, LY6D, MKI67, DEPDC1, SH3BGRL3, GP2, PTMS, LAMB3, ISG20, IFIT1, TSC22D3, UHRF1, SOX7, SOD3, MYBL2, SPP1, ICAM1, CXCL8, CDK1, ATP1B3, PLAU, BST2, ELAPOR1, ANXA8, KRT5, GPX4, AKR1B10, FYB1, SYT8, MAD2L1, CREB3L1, ELF3, SGO1, CIRBP, SLC30A1, KRT19, SPRR3, APCS, ZG16B, NFKBIA, GYPC, OLFM4, PPP1R1B, CCNB2, SLC16A9, ACSL5, DNAJB4, CAPS, MT1G, GSTA2, FGFBP1, GPNMB, DUSP5, MSMB, NUF2, RASD1, CDH17, ANXA10, DSC3, VIM, CXCL3, KIF11, FLNA, RASGRP3, TNC, MEIS2, QSOX1, IER3, SAA1, EPSTI1, AHNAK2, SOD2, ARL4C, BIRC5, FAM3D, MT1F, ATP2A3, NCAM1, XAF1, TRIM31, RHOB, AQP5, IL1RN, MT1X, GALNT5, ASPM, RBP1, IL32, ESCO2, IGFBP2, SGMS2, SQLE, VSIG1, LAPTM4A, LTF, SPINK4, CDKN3, CLDN10, PLAUR, DLGAP5, LY6E, MMP1, MUC5B, TMEM45B, PPP1R14B, DMBT1, KRT15, ITGB1, ISG15, ARHGAP11A, AURKB, CMTM3, NCAPG, MAL2, CRYAB, CXCL2, KDELR3, ANXA1, SDR16C5, BPIFB1, NMU, RNF213, ANLN, ID1, CCL20, TPX2, G0S2, KRT4, GSTA1, PKM, RRM2, RPS21, SPON2, FGF19, TNFAIP3, ERBB3, EMP1, SFRP5, C5orf46, CA9, SNX10, HOMER2, FBLN1, S100P, TSPAN8, FLRT2, ADM, PBK, CSTA, TMEM176A, PCSK1N, KIF12, ANXA4, ALKAL2, TXN, CENPF, TUBA1A, CDH2, HPGD, MX1, FABP5, SLC3A1, CITED4, AREG, NUDT4, H1-10, MALL, NPDC1, ST13, SNAI2, PLP2, RAMP1, MMP7, SULT1C2, IFITM3, PCLAF, CD109, PIGR, FKBP11, KRT7, TOP2A, CAPNS2, C11orf96, SERPINB5, KCNJ15, CALD1, ARL14, AHNAK, TGFB1, HLA-DQA2, ONECUT3, ANKRD37, CCN2, PHLDA1, CDCA3, CTSH, TGFBI, NR4A1, TSHZ2, CST1, RPS4Y1

Column: 13045_2025_1716_MOESM18_ESM.xlsx-NMF_gene_expression-Unnamed_0
Genes (403): SNRPD1, PCLAF, FTL, LGALS2, IER5, CDCA7, SMC4, AADAC, ATF3, ATP5MC1, PLAAT4, PGK1, FAM162A, TNFAIP3, S100A9, TMC5, FSTL3, PSMC3IP, ECT2, AGR3, IQGAP3, NDUFAB1, IQGAP2, AKR7A2, UBE2T, EBNA1BP2, TPI1, PRDX2, SERPINA1, PLK1, ATP10B, CDC20, BRCA1, TM4SF1, S100P, CYC1, TNFAIP2, DUOXA2, IER2, NASP, CENPW, EIF5A, HSPH1, TPX2, APOL1, CBR1, IFI6, EIF6, DUSP1, TOMM40, MRPL36, IFITM1, TNFRSF11B, HLA-F, FOSB, AGR2, PSCA, AKR1B10, ANLN, EIF1, NCF4, PSMA7, CENPE, COX8A, DUSP5, KIF20B, GC, COA3, GLRX, RARRES1, FH, DBF4, CDKN1A, FOSL1, NUF2, SERTAD1, MIA, SNRPE, HMGB1, HMGB2, HLA-C, TMEM141, MUC1, RELB, POMP, PIGR, DEPDC1B, CCL15, CDCA8, GADD45A, MUC13, PTTG1, KLF10, ARL6IP1, ZG16B, HMGN2, EEF1B2, CFH, MAB21L4, NNMT, PHLDA1, CXCL2, FUOM, GSTA2, PHGR1, PRELID1, CD74, TFF2, CKS2, TRIM22, OSTC, ARHGAP11A, EXOSC4, PTGS2, GCSH, FEN1, ASRGL1, CHAF1A, PRR11, RPA3, AURKA, ISG20, GADD45B, ITGA5, UBE2S, ENO1, CKS1B, TOP2A, EMP3, CYB5A, NPM1, AREG, CDC6, MRPS34, RHOC, DDIT3, H4C3, CENPF, DAD1, CYCS, FOLR1, UBE2M, CA9, SNRNP25, MND1, CIT, PHB1, SPINK1, KLK7, DTYMK, TMPO, CCNB1, ORC6, DEPP1, CDKN3, CES2, PRDX4, FYB1, ADGRF1, CD9, LGALS4, PRAP1, CYSTM1, COX7B, IER5L, ID3, UBE2C, RARRES2, CKAP5, MUC4, CHEK1, APRT, PLAC8, SLIRP, CFB, PKMYT1, TFF1, SERPINB1, TFF3, CTSE, ARPC2, ANKRD36C, PDZK1IP1, NCAPD3, CHCHD2, TSPAN8, TYMP, MCM6, NQO1, NUSAP1, LYZ, PRDX5, DUT, POLE4, CLSPN, HSPA6, CORO1A, ANP32E, DDT, HSD17B2, AKR1C3, HELLS, SLC25A5, AKR7A3, TMEM158, CXCL8, PHLDA2, PCNA, GSTA1, RRAD, ALDOA, TM4SF20, LGALS1, WFDC2, ATAD5, TMEM176A, PLAU, RAD51AP1, HSPA8, IFI27, TSPYL2, PSMB2, C3, PLOD2, CREB3L1, EIF3K, ANPEP, SAA4, HLA-B, COXFA4L3, HBEGF, ADI1, CLRN3, S100A4, PTGES, ICAM1, KLF4, TGM2, TM4SF5, ADSS1, SLC6A8, PRKDC, DNAJB1, BIRC5, FSCN1, DUOX2, RACK1, CMSS1, CCN1, GPX2, DMBT1, LCN2, ANXA13, DBI, SOCS1, ACHE, CEACAM5, BTF3, LY6E, CD55, SLBP, TUBA1C, CLU, ID1, G0S2, CDCA5, RAN, NMU, HSPA1A, ASPM, FABP5, OCIAD2, NPM3, HLA-DRB1, RANBP1, TUBB4B, CXCL1, VNN1, ASS1, EGR1, BST2, SMIM31, FOS, NFKBIA, GCNT3, HMGA1, MPC2, CENPM, RAMP1, TCN1, UQCRFS1, IFITM2, PSMB6, TUBA1B, CDCA3, CIB1, SFTA2, PI3, SERPINH1, PA2G4, NME1, SLPI, REG4, TMEM176B, HES1, NFKBIZ, IFITM3, CENPH, ANKRD37, PMAIP1, GGCT, CLDN3, SOCS3, CENPU, SLC19A3, IFRD1, REG1A, COXFA4L2, PLAAT2, UHRF1, ALDH2, NDC80, WDHD1, SERPING1, BTG2, C1QBP, NUCKS1, ETFB, PPP1R1B, FXYD3, ZFAND2A, SAA2, MCM7, NPB, KRT18, MCM5, H2AZ1, CCNE1, TKT, DRAP1, RMI2, YBX1, DNAJC9, PRSS3, CEP55, MRPS12, CXCL3, TACC3, OAS1, CENPK, MCM3, ABI3BP, CEACAM7, PRC1, NCAPG, RFC2, LSM5, PRDX1, SMC2, MKI67, STMN1, ADM, CD320, ODC1, ESCO2, CP, CEBPD, MAD2L1, MGST1, TTK, KLF2, HMGB3, HLA-DRA, DEK, PSMD8, CLDN10, DEFB1, PSMA5, CKAP2, SLC6A14, ATP5MC3, CCL20, ANGPTL4, CFI, DDIT4, DLGAP5, TCF19, CSRNP1, ATAD2, IER3, PRMT1, SAA1, LDHA, FANCI, FAM3D, KCNE3, EGR3, GPSM2, MDH2, KNL1, PTMS, TMEM106C, TSHZ2

Column: 13045_2025_1716_MOESM18_ESM.xlsx-NMF_module_gene-G1_S
Genes (20): CENPE, PTTG1, BIRC5, TOP2A, PLK1, TPX2, NUF2, NUSAP1, HMGB2, CDC20, PRC1, CEP55, CCNB1, MKI67, UBE2C, CDKN3, UBE2S, DLGAP5, ASPM, CENPF

Column: 13045_2025_1716_MOESM18_ESM.xlsx-NMF_module_gene-G2_M
Genes (20): DUT, CDC6, MCM3, PCLAF, ESCO2, MCM7, UHRF1, UBE2T, CENPM, FEN1, MCM6, BRCA1, ATAD2, HELLS, ATAD5, MCM5, CLSPN, PKMYT1, PCNA, RAD51AP1

Column: 13045_2025_1716_MOESM18_ESM.xlsx-NMF_module_gene-Senescence
Genes (19): CSRNP1, KLF4, IER2, PMAIP1, FOSB, EGR1, ZFAND2A, DNAJB1, HSPA1A, CXCL2, DUSP1, ATF3, SERTAD1, ANKRD37, BTG2, FOS, KLF2, IER3, DDIT3

Column: 13045_2025_1716_MOESM18_ESM.xlsx-NMF_module_gene-Metabolism
Genes (20): TOMM40, YBX1, PSMB6, C1QBP, RAN, FABP5, PRDX4, SLC25A5, NME1, ATP5MC3, ATP5MC1, EEF1B2, KRT18, GCSH, CYC1, PSMB2, PA2G4, NPM3, TPI1, EBNA1BP2

Column: 13045_2025_1716_MOESM18_ESM.xlsx-NMF_module_gene-Antigen_presentation
Genes (20): IFI6, GADD45A, G0S2, MIA, TNFAIP3, ALDH2, FSTL3, TMEM158, CORO1A, CLDN3, NFKBIA, FYB1, GLRX, ICAM1, TNFAIP2, PLAU, CCL15, FSCN1, CCL20, NCF4

Column: 13045_2025_1716_MOESM18_ESM.xlsx-NMF_module_gene-Gland
Genes (20): LGALS4, CES2, MPC2, FTL, PHGR1, TFF1, PRAP1, AGR2, GSTA1, TM4SF20, REG4, HSD17B2, TFF3, AKR1B10, TFF2, TSPAN8, FXYD3, FAM3D, AKR7A3, ANXA13

Column: 13045_2025_1716_MOESM18_ESM.xlsx-NMF_module_gene-IFN_reponse
Genes (20): MUC13, MUC1, SFTA2, TCN1, SAA2, GLRX, CEACAM5, ASS1, ADGRF1, COXFA4L3, WFDC2, OAS1, SAA1, GCNT3, SLPI, LCN2, MUC4, PIGR, PDZK1IP1, IFITM3

Column: 13045_2025_1716_MOESM19_ESM.xlsx-DEGs-Unnamed_0
Genes (437): ZBTB16, VAV3, MUC1, VIM, LMO4, COMP, IL2RG, UGT2B4, IGFBP7, NUPR1, CDK15, PRDM16, ODAD3, SLC17A2, HOXA3, FMOD, CRCT1, ZNF695, PTPRD, VAPA, PDGFRA, S100A1, CD164, GPA33, LYZ, JCHAIN, HEG1, GRK2, LIF, PHPT1, ARL4A, NAXE, BBOX1, NEURL1, SPOCK2, SYT8, CYP4A11, APOC3, TESC, PRUNE2, CACNB4, PGA3, SHISA2, GADD45B, CDA, NEDD9, DEFB1, C2, RNF39, ATP5IF1, IER2, CRISP3, APOA2, CRIP2, SMIM30, SI, CAPN9, F2, MUC15, G6PD, ASPM, S100A14, CDH2, ASGR1, PCDHB11, MYLK, PLCXD2, RBM4, CCNA2, ORM1, GSPT2, CEACAM6, HS3ST1, ACSM2B, IRAK3, SOX2, LAPTM4B, MET, NIBAN1, GALNTL6, ISG20, CCDC50, ONECUT1, MUC4, TFPI, SNRPN, ARHGAP24, LAMB3, HIF1A, NXF3, MXRA5, KLK11, CALB1, MAGEA1, S100A4, F3, SAA1, BHLHE40, PGA5, MUC6, RIC3, GSTM3, CRYAB, RPL24, SLC34A2, TPT1, CDK1, RHOV, IGFBP6, DUSP1, PPP1R1B, EPSTI1, SPOCK1, ADGRG2, TUBA1A, TFF1, CD3D, EFNB2, CDC37, CEACAM7, CCL28, WIF1, EYA2, SPP1, ATAD2, MIDN, OAS2, TMED1, ASPG, B3GALT5, MAP1B, FGG, C19orf33, RAB3C, TFF2, SLC9A4, PI3, VPS13A, LBP, RPS4Y1, QTRT1, DUSP4, INHBE, KRT23, S100A12, PRSS2, MOGAT1, IRX3, CXCL17, FN1, IRF2BP2, CRP, ALKAL2, TMEM54, APOL1, CFTR, HS6ST3, PNMA2, PGA4, KLK7, CDCA4, NBL1, FOSB, STK32B, HMMR, KIF18B, NET1, RPL10A, REG4, MRPL4, GPRC5A, CLIC6, SLC44A2, DUSP9, FSCN1, NPDC1, LEFTY1, CHPT1, CLVS1, PLLP, DRGX, PMAIP1, GPX4, CPS1, AOX1, FUT9, FAM3D, DNM2, ROPN1L, ANXA1, RPS18, HGF, BEX1, SLC6A3, TMEM238, HOXA13, BASP1, GGH, VSIG1, ARHGEF38, ADAP2, SCGB2A1, BAG1, DEPDC1, LLGL2, CD7, SLCO2A1, COL6A2, GUCY2C, WNK2, SERPINF1, TCIM, PIGR, CXCL6, POF1B, ORC6, ITIH3, CDX1, CFH, ENO1, NIPBL, UNC5A, COL17A1, TMPRSS11E, CAPZA2, BIRC5, SLC2A11, ACSM2A, CFAP276, TENT5C, TNFSF14, LDHB, DMBT1, CLDN15, RRAD, FXYD4, GPCPD1, C19orf81, ANKRD1, CENPF, BHMT2, RASSF6, APOA4, CYP2C9, LMO7, ACOT12, DNAJB4, HINT2, DCDC2, CLDN18, PAGE5, FOLR1, SERPINA10, LPL, HCN1, PDE1C, NME5, PAEP, CYP4X1, SAPCD2, ITPR1, IL17RB, FREM2, CAV1, SOD1, CHI3L2, SULT1C2, PTH1R, IGFBP4, POC1A, CFHR1, LGALS1, FER1L6, PHLDA3, RPL7A, SERTAD1, TSPAN16, KCNE4, CP, GMNN, CDC20, ATP8A1, PGC, CD55, SMKR1, CXCR4, STC1, IER5L, RBP1, UQCRFS1, KRABD1, CAV2, ACKR3, RGCC, WDR62, ID4, PMP22, IER3, NPW, GCNT1, GSTO1, SNCAIP, FGB, HOPX, STEAP1, ABCG1, EIF3E, SCARA5, FADS2, MIA2, FOXF2, POP4, GUSB, AZGP1, KCNJ16, RARRES1, ALPI, GPT2, CHRM3, CYSTM1, RARRES2, ASB4, EMP3, AP1M2, DSP, SPINK4, LY6K, ZWINT, SACK1B, XDH, B4GALNT4, PPP1R15A, CA12, G6PC1, ALB, POLR2E, CLCF1, UGT3A1, CA8, FGL1, UQCRB, HLA-DRB1, RIMS2, DNAH5, APOB, TRIM54, H1-4, MSLN, TES, CACNA1C, FMO1, DLK1, AK1, TDO2, SFRP5, SLC9A2, ITGA1, C8B, BMP6, CRABP2, PPARGC1A, NR2E3, GFPT2, KRT6A, PCDH9, MTSS1, TIPARP, SH3BGRL3, HPGD, PCSK1N, HMGCS2, CLU, EZR, NPSR1, GHR, CEACAM5, FOLR3, AGTR1, COLEC11, PLAC8, EMP2, TTYH1, CLDN2, TNFRSF1B, ORM2, PHGDH, VTN, SCGN, SLC44A4, KRT20, SMLR1, FAT1, PCDHA10, CST6, CALCB, RGS4, AKR1C2, KCNE2, FABP2, C1R, STMN3, C1S, PCOLCE2, SYTL2, MAP7D2, PRSS8, VCAM1, ADIRF, HEPH, GOLGB1, MCOLN3, FTCD, FABP1, CKMT2, MMP24, PON1, C4BPA, REG1A, CREB3L3, TM4SF18, ANXA6, TMEM271, CADM2, FYB1, IGFBP3, NDUFS7, LGALS2, APCS, C3, PRSS1, GDF15, IFRD1, SMARCA4, BAALC, TACSTD2, PTH2R, MMP1

Column: 13045_2025_1716_MOESM19_ESM.xlsx-DEGs-gene
Genes (691): NET1, FOLR3, LMNB1, PTGIS, RARRES2, CTSE, SPC25, VAV3, CLDN15, S100A14, IL20RA, LY6D, CD82, PIMREG, SFTA2, TACSTD2, APOL1, ODAD3, TDO2, IGFBP2, BIRC5, LBP, SGO1, CFHR1, ALB, RARRES1, LSR, CLDN18, FGB, ONECUT1, MMP23B, SH3BGRL2, POF1B, ASPG, RBM4, MTUS1, PLAUR, GPT2, B4GALNT4, PBK, MUCL3, APBB1IP, BBOX1, TFF3, FAM133A, RASSF6, C1S, LLGL2, SPOCK2, FABP5, ASGR2, TTYH1, CSTB, RETREG1, DNAJB4, RPS20, CENPF, WIPF3, SLC9A2, IER3, C8orf88, LIMA1, FABP2, APCS, CDC37, CYP4X1, MET, SULT1C2, FOLR1, COX7B2, MRAP2, ACSM2A, TFPI, GUCA2B, PRSS8, GTSE1, CRCT1, CDCA3, OAS2, GPX4, ZNF467, CHRM3, CFTR, ITGA2, HOXA3, COLEC11, C4BPA, PRUNE2, RBP1, CLU, KRT23, MIDN, SERTAD1, MT1E, TMPRSS11E, WEE1, FABP1, KLK8, ITPR2, SPINK4, ART4, XDH, CPS1, F2, FYB1, UNC5A, AK1, RIMS2, DSP, NUSAP1, S100A1, ELAPOR1, DNAH5, PTH1R, TOP2A, RPL22L1, PHYHIPL, ADIRF, COX6C, TMEM238, SERPINB5, ASF1B, PNMA2, PHLDA1, CRYAB, CYSTM1, SCGB2A1, GUCY2C, FOXF2, HABP2, SLC2A10, CRABP2, TENT5C, SLC16A12, RPL24, RNF39, GPCPD1, CRISP3, FST, LGALS1, SMARCA4, C19orf33, KIF2C, PMP22, CDKN3, MAGEA6, EMP2, C2, CD3D, PGBD5, NPW, NIPBL, ANXA1, GDF15, MYLK, RTKN2, BAALC, ITGA6, ANKRD1, SCARA5, ORM2, KRABD1, RAD51AP1, SERPINA3, MMP1, ALPI, LAMB3, ITIH3, LAPTM4B, GOLM1, HS6ST3, RGCC, CEACAM6, UPK1B, CALCB, UQCRFS1, ORC6, PTPRD, MAP7D2, NBL1, SACK1D, FER1L6, MMP7, STC1, NEDD9, POLR2E, SMKR1, CTSF, MAD2L1, EMP3, PPP1R15A, HLF, FAM111B, TMEM54, MYH14, CD55, CEACAM7, TFF2, GCNT1, TM4SF18, GC, DLGAP5, AKR1C2, ZBTB16, SAA1, DRGX, TNNC1, LAMC2, CLTB, ANLN, FXYD4, ISG20, PTH2R, FAR1, VSIG2, CCDC74B, ZFP36L1, PAEP, SLC34A2, ATAD2, SYTL2, TMEM176B, WDR62, MAGEA3, NUF2, ANXA6, CCDC50, AOC1, LPL, SLC17A2, EZR, CYP4A11, CLDN4, EIF3E, CFH, RPL10A, APOA2, FGG, LIF, IRF2BP2, CD7, FAM3D, HOPX, ADGRG2, CDCA2, C19orf81, BMP6, GSTA4, PDE3A, FGF21, PAQR5, KLF4, CXCR4, RPL7A, FGF12, PLCB4, NME5, ITIH1, CENPK, IGFBP3, RPS4Y1, RFLNA, SNRPN, SOCS2, CALB1, CYP2C9, FGL1, CCDC88A, AGTR1, IER5L, LCN2, PGA5, PLAT, SMLR1, CLSPN, GSPT2, PGA4, GSTP1, ACSM2B, MAP9, HMGCS2, MME, CPVL, CLCF1, UGT2B7, DMBT1, RRAD, PRSS2, PLAC8, COXFA4L2, POC1A, FXYD2, PTGFR, GSTO1, PI3, SCGN, TCF19, HCN1, RHOV, SLC2A1, SUCNR1, LY6K, IGFBP4, G6PD, SPINT2, CXXC5, SPC24, PDX1, CAV2, CCND1, MRPL4, EGFL7, WIF1, ARHGEF38, SHMT1, TYMS, PGA3, HS3ST1, INHBE, NMU, CCNB2, TFF1, PCDHB11, CDH3, VTN, H1-4, IL2RG, FOSB, CCL28, PON1, IRX3, CEP55, GMNN, MYBL2, EFNB2, PHPT1, HGF, DEPDC1, ACOT12, PPDPF, TUBA1A, IFITM2, FSCN1, BHMT2, RNASE1, UGT2B4, SAPCD2, IER2, MMP24, CEACAM5, PCDH9, PIGR, LDHB, KRT20, CRP, MCOLN3, STK32B, SHCBP1, MUC5AC, MAP1B, SPP1, CASR, RBP4, VIM, TPM2, CADM2, CACNA1C, PCLAF, UBE2T, SYT8, ALKAL2, MAGEA1, HSP90B1, VSIG1, PSCA, SACK1B, GUSB, REC8, CDH17, CEBPD, NR2E3, S100P, ASGR1, PDIA4, SPINK1, EPS8L1, CXCL17, RGN, DUSP9, CDCA4, PRC1, SLC3A1, TESC, PKDCC, CDC42EP5, BEX1, BAG1, FBLN1, CLVS1, RAMP1, GGH, ESCO2, FAM221A, PLCXD2, SLC44A2, FMOD, APOB, EPSTI1, SLC9A4, ANXA10, DNM2, DLK1, LMO7, CHPT1, MUC6, COL17A1, CENPN, PDGFRA, MGST1, MTSS1, TPT1, MT2A, PCOLCE2, C3, NUPR1, ADA, SERPINA10, FXYD3, MIA, NDC80, SNCAIP, COLGALT2, NEURL1, LY6E, CD164, SMC2, CALCA, NAXE, MKI67, SI, TRIM54, NIBAN1, CNTN1, GRK2, SKA1, MUC1, CDK1, SFRP5, GAS6, TMEM238L, ASPM, CDCA5, BASP1, ITPR1, PBLD, SLC19A3, SSTR1, NPDC1, LMO4, KIF18B, CNTNAP2, UGDH, CA8, PROS1, LAMA1, ARID3A, ID4, JCHAIN, C1QL1, PRDM16, ARL4A, MTDH, IGF2BP3, STMN3, CREB3L3, FREM2, CFAP276, PGC, GABRP, ABCG1, GALNTL6, SPMIP6, SLCO2A1, SERPINA4, TINAGL1, DEFB1, AGR3, RIC3, IRAK3, KCNJ16, CA12, CKMT2, FUT9, MSLN, TES, PCDHA10, F10, PTBP3, C1R, SMIM30, MUC4, DEPDC1B, FTCD, TCEAL9, HEPH, CAPZA2, PDE1C, LGALS3, HPGD, GHR, PLIN5, TMEM176A, TNFSF14, PHGDH, MUC15, REG1A, ANPEP, VPS13A, TNRC6C, SAMD11, GPA33, LYZ, CLIC6, PEG10, TM4SF1, ITGA1, GOLGB1, KCNE4, CDC20, ITIH2, RGS4, HLA-DQB1, F12, VAPA, CACNB4, CDA, TK1, FMO1, SLC6A3, CXCL6, ENO1, UGT3A1, CLDN2, TSPAN1, EYA2, ITIH5, IGFBP6, CAPN9, C8B, PRSS1, RRM2, SAMD5, BHLHE40, PHGR1, SPOCK1, GTSF1, APOA4, DUSP1, PHLDA3, HJURP, CFAP298, OLFM1, GPRC5A, NT5DC4, PKMYT1, PAGE5, TMPRSS4, LGALS2, PLAU, TPX2, SOD1, SLC15A1, ASB4, UTS2B, MXRA5, RAB3C, FN1, RPS18, COL6A2, FAM3B, SERPINF1, CYC1, KCNE2, ZWINT, CDH19, IQGAP3, KLK6, CCNA2, KIFC1, PMAIP1, CDC6, KLK10, RPL39L, QTRT1, CAV1, CDX1, HOXA13, HINT2, KLK7, AZGP1, FBXO5, LAMA3, TYK2, S100A4, ACKR3, PDIA2, TCIM, IL17RB, VCAM1, GSTM3, PPP1R1B, WNK2, TM4SF20, TNFRSF1B, FAT1, G6PC1, KRT6A, BUB1, TMED1, NPSR1, RSPH1, GFPT2, SOX2, HIF1A, ARHGAP24, CD109, CHI3L2, NDUFS7, ANKRD36C, SHISA2, EEF1A2, ATP5IF1, MUC16, ZNF695, UBE2C, CDCA8, PTPRN2, ROBO1, DUSP4, LEFTY1, KIF23, APOC3, CP, UQCRB, HLA-DRB1, COXFA4L3, SLC44A4, CRIP2, POP4, ORM1, MOGAT1, PCSK1N, ATP8A1, LAMB1, SLC7A8, IGFALS, HMMR, IFRD1, MSMB, KLK11, NEK2, ENY2, NXF3, KYNU, ADAP2, ARHGEF39, CDH2, SH3BGRL3, F3, MX1, PLK1, FADS2, AP1M2, GADD45B, NCAPH, IGFBP7, CSAG1, COMP, CST6, MT1M, CDKN2D, AURKB, CLTRN, EGLN3, AOX1, B3GALT5, REG4, TIPARP, HEG1, DCDC2, FOXM1

Column: 13045_2025_1716_MOESM20_ESM.xlsx-Sheet1-Symbol
Genes (13): KRT19, KLK7, KRT9, CD14, CD163, PDGFRA, CD3D, LY6D, CD8A, EPCAM, RGS5, PDGFRB, CD68

Column: 13045_2025_1716_MOESM21_ESM.xlsx-DEGs-gene
Genes (341): BCAM, IGF1, ITM2A, BNIP3, PRELP, SERPINE1, IGFBP7, CCDC80, LBH, POSTN, TGFBI, CST1, CD9, NFKBIA, SPON2, ARHGDIB, CYGB, HAS1, FOSB, TAGLN, ACTA2, RAMP2, ID3, IL32, PTGS2, CD34, C12orf75, APOD, AKAP12, OLFML2A, MMP11, HES4, IGFBP6, FJX1, HOPX, FAM13C, ZFP36, ABI3BP, CRISPLD2, ABCA8, FMO2, CYP1B1, CCL19, UGDH, TMEM158, CDH19, PLAT, RARRES2, PLAU, HTRA3, COL1A2, CCL2, TM4SF1, MXRA5, ACTG2, SFRP4, MT2A, CRYAB, KLF4, MFAP4, FZD2, IL1R1, COL8A1, P4HB, CPE, AOC3, RGS5, EPAS1, SOD3, MGST1, STEAP4, PTGER1, NRP2, RHOB, GPRC5C, PPP1R14A, PDGFRL, IL6, RCN1, THY1, TCIM, SORBS2, APOE, SFRP1, DSTN, SSTR2, MYDGF, CSRP2, STC1, PNRC1, SEMA3C, MATN2, HIGD1B, EFEMP1, TMEM176B, PKM, CFH, PGK1, CD44, TINAGL1, COXFA4L2, CD55, COL4A2, SLPI, C1QTNF3, NET1, OGN, CEBPD, ADAMTS9, NFIL3, CNN1, WNT5A, FN1, KCNJ8, ADH1B, GJC1, COL15A1, CRIP1, PHLDA2, CXCL12, S100A4, LAMA2, CD248, F3, EMILIN1, PMP22, MYC, PTGER3, COL12A1, MYL9, ABCA6, IFITM1, MGP, DEPP1, ABCA9, PLOD2, FXYD5, ITGA5, PCOLCE2, CXCL14, SYNPO2, GPRC5A, EPS8, FAM162B, TRPA1, ADAP2, RARRES1, MCAM, ANXA1, SPTBN1, ADGRF5, C3, NOTCH3, SELENOP, FBLN1, FLNA, CLDN1, CD36, NRGN, COL6A3, TNXB, PTP4A3, PLXDC1, MIF, THBS4, FABP4, ITGA1, ENTPD2, CSRP1, SERPINF1, PDLIM4, TESC, F2R, ECRG4, MFGE8, COL3A1, ARL4C, MMP2, COXFA4, LTBP2, SOD2, PPP1R14B, SFRP2, PI16, S100A11, P4HA1, FBN1, SOCS3, OLFML2B, ANGPTL4, TPPP3, GSN, CCN5, TXNIP, CAVIN3, CILP, RERGL, RCAN2, TMEM45A, MYO1B, ADAMTS4, RGS16, COL1A1, ENO1, SLC16A3, VEGFA, TGM2, ISG15, MYH11, FSTL1, ANXA2, NRG1, TIMP1, CCN1, EMP3, COL4A1, CCN2, TPM2, NAMPT, DBN1, NR2F2, CCDC102B, ACKR3, ADAMTS1, GADD45B, PRSS23, FBLN5, COLEC11, DCN, ADAMTS5, NR4A3, CTSK, PLAC9, C17orf58, CCL21, PLAUR, TENM2, ABCC9, SEC61G, PLN, GJA4, PDPN, SERPINE2, FGF7, RCN3, EGFR, EGR3, PDGFRA, PDGFA, LGALS1, CLEC3B, GPC3, PDGFRB, TCF4, FABP5, STOM, P4HA2, GDF15, LTBP4, CTHRC1, SPARCL1, IFI27, SSR3, UAP1, LUM, SPARC, ID4, SNCG, PLIN2, MEDAG, KDELR2, FGFBP2, ABCA10, SCN7A, C7, PLA2G2A, CRIP2, C1R, EMP1, GUCY1A2, NSG1, INHBA, ETS2, SOX9, CADM3, SCARA5, LHFPL6, PODN, ANGPT2, COL5A1, COX4I2, TMSB10, MYLK, MAP3K7CL, LOX, PROCR, DPT, CLU, S100A16, SLC6A8, CTSC, KLF2, MYL6, COL18A1, GREM1, RGCC, NDRG1, TSLP, IGFBP3, PDK4, IGFBP5, MARCKSL1, GPNMB, UACA, AREG, S100A10, CHN1, MEOX2, BDKRB1, ARHGAP15, LRP1, IER3, ADIRF, LPL, ANGPTL7, SH3BGRL3, VIT, KRT19, GPX3, IGFBP2, MT1M, MFAP5, LOXL2, CFD, FRZB, MEF2C, MT1A, EBF2, PTGDS, FBLN2, CXCL8
